Gene lists read by software from the paper's tables and supplementary files (Rummagene). Names were converted to human gene symbols, whatever the organism studied; row order is not kept.

Genes (13): SLC7A11, PTGS2, TFRC, AIM2, PRKN, MGST1, GPX4, LCN2, MT1G, NUPR1, ARF6, ATG4D, TUBE1
Column: 12935_2021_Article_2166.nxml--Molecular_marker
Caption: related to the diagnosis, prognosis and staging of pancreatic cancer is shown in Table **2**  Summary of studies on the molecular markers of ferroptosis related to the diagnosis, prognosis and staging of pancreatic cancerFerritinFerroportinHepcidinLipocalin 2TFR1SLC7A11GPX4ARF6SLC25A37/28PARK2AIM2NUPR1LCN2MGST1PTGS2MT1GTUBE1ATG4D

Paper: PMC8427874
